Paper: PMC10066235
Source: Rummagene, which extracts columns of genes from supplementary tables. Genes are given as human symbols even where the study used another organism, and not in the table's order.

Column: 41598_2023_32433_MOESM4_ESM.docx-5-Gene
Caption: Supplementation of dietary n-**3**  Supplementary Information 4
Genes (123): ABL2, ACIN1, ADD1, ADGRF5, AHNAK, AHSG, AIF1, AKAP1, AKAP12, AKAP13, AMPD2, ANTXR1, ANXA5, AP3D1, BASP1, BICD2, CABLES1, CALD1, CAVIN2, CFI, CHMP3, CKB, CSN1S1, CTNNA1, CTNND1, DACT3, DAXX, DCLK1, EIF4G3, ESAM, ESYT2, FILIP1, FLNA, FNBP1, FUNDC1, FXR2, FYCO1, H1-2, HACL1, HDAC4, HERC6, HMGN1, HNRNPD, HRCT1, HSP90AA1, ICAM4, IDH1, INF2, JCAD, JMJD1C, KANK3, KIF13B, LAMA4, LIMCH1, LMNA, MAP1A, MAP1B, MAP4, MDC1, MEF2D, MPRIP, MSN, MYCBP2, MYLK, NAP1L4, NCOR2, NFATC1, NFIC, NME2, NOP56, NUP153, PABPN1, PAXBP1, PCDH1, PDIA6, PFKL, PHIP, PHKA1, PITPNM1, PKM, PKP2, PKP4, PLN, PPP1R2, PPP6R1, PRDX6, PRR12, PTMS, PXN, RANBP2, RB1CC1, REPS1, RNF113A, RPIA, SAMHD1, SASH1, SCN2A, SLC4A1, SLC9A3, SLK, SLTM, SMPD3, SORBS1, SPAG9, SRRM2, SRSF2, STX7, SYNJ1, SYNPO2, TAF12, TC2N, TENM4, TNS1, TTC4, UBR4, ULK1, USP24, VGLL4, VIM, WAPL, YY1, ZC3H14, ZRANB2

Column: 41598_2023_32433_MOESM4_ESM.docx-6-Gene
Caption: Supplementation of dietary n-**3**  Supplementary Information 4
Genes (112): ACOX1, ACTR1B, AIDA, ANKFY1, APOM, ARL1, ARPC5L, ATP5MF, ATP5PB, C4A, CD44, CD47, COMMD9, COPS4, COX5B, CSN1S1, CTCF, CTSA, CUL4A, CYB5A, DAZAP1, DDT, DECR2, DHX15, DNAJB1, DNM1, DPYD, ECI1, EIF3K, F13A1, GFUS, GLO1, GPC6, H3-3A, HBB, HDHD2, HINT1, IARS1, IFI16, IFITM1, IGFALS, IGFBP5, ITIH4, KRT6A, LAMP2, LBP, LETM1, LMCD1, LMNA, MACF1, ME2, MFAP4, MGST3, MPZL1, MRPL12, MT-ATP6, NIF3L1, NUDT9, OAS1, OCRL, OXSR1, PALMD, PCCB, PEA15, PGM5, PIN1, PLAA, PLEK, POLR2H, PPP2CA, PPP3R1, PRPS1, PTMA, QARS1, RAB9A, RBP4, RBX1, RGN, RHEB, RNF114, RPL38, RPL9, RPS15A, RPS7, RTN4, S100A1, S100B, SCN2A, SCPEP1, SDHC, SF3B4, SOD2, SPARC, STAT6, STOML2, STT3B, STX2, STXBP3, TAP2, TIMP2, TMX2, TMX3, TMX4, TPPP3, TPSAB1, TRA2B, TRIM28, TRMT11, UGP2, UROD, USP40, VWA1

Column: 41598_2023_32433_MOESM4_ESM.docx-7-Molecules
Caption: Supplementation of dietary n-**3**  Supplementary Information 4
Genes (24): ABL2, AHSG, ARHGEF17, CABLES1, CDC42EP4, DAXX, FLNA, FNBP1, HDAC4, HMGN1, MEF2D, MPRIP, MSN, NCOR2, NFATC1, PFKL, PPP1R10, PRKAR1A, PXN, SERPINF2, SMARCC2, SYNJ1, ULK1, VIM

Column: 41598_2023_32433_MOESM4_ESM.docx-8-Molecules
Caption: Supplementation of dietary n-**3**  Supplementary Information 4
Genes (29): APOM, ARPC5L, ATP5F1A, ATP5MF, COPS4, COX5B, CUL4A, CYB5A, DNAJB11, DNM1, HLA-DQB1, ITIH4, LBP, MAP1LC3A, MGST3, MT-ATP6, OCRL, ORM1, POLR2H, PPP2CA, RBP4, RBX1, SDHC, SERPINA3, SOD2, STAT6, TAP2, TRIM28, USP40
